Paper: PMC3111030
Gene lists read by software from the paper's tables and supplementary files (Rummagene). Names were converted to human gene symbols, whatever the organism studied; row order is not kept.

Column: 19451827.nxml--Gene
Caption: skeletal dysplasia. Molecular genetic testing is available for confirmation of some of these conditions (**Table 3**)  Selected skeletal dysplasias/dysostosesFGFR3GNASRMRPARSEPEX7GNPAT, AGPSEBPRUNX2SLC26A2EXT1, EXT2ALPLPHEXFGF23COL2A1SHOXCOL9A1, COL9A2, COL3, COMP, MATN3DTDSTIDUAIDSGALNS, GLB1ARSBSUSBCOL1A1, COL1A2CRTAPLEPRE1COMPCTSKaCOL10A1HSPG2a, LIFRaSEDLFLNBTRPS1
Genes (22): ALPL, ARSB, ARSL, COL10A1, COL2A1, COMP, CRTAP, EBP, FGF23, FGFR3, FLNB, GNAS, IDS, IDUA, P3H1, PEX7, PHEX, RUNX2, SHOX, SLC26A2, TRAPPC2, TRPS1
